Paper: PMC9658439
Source: Rummagene, which extracts columns of genes from supplementary tables. Genes are given as human symbols even where the study used another organism, and not in the table's order.

Column: ijms-23-13590.nxml--mRNA
Caption: **Table 2**  A comparison between the abnormal expressions of eight prognostic model-related hypoxia mRNAs reported in this study and previous literatureSLC2A1PGFTKTL1PFKPKDELR3SAP30ENO2PPFIA4
Genes (8): ENO2 KDELR3 PFKP PGF PPFIA4 SAP30 SLC2A1 TKTL1
